Paper: PMC10352595 (part 8 of 8)
Gene lists read by software from the paper's tables and supplementary files (Rummagene). Names were converted to human gene symbols, whatever the organism studied; row order is not kept.

Column: CTM2-13-e1310-s002.xlsx-Brain-Unnamed_7
Caption: Supporting Information  Click here for additional data file
Genes (1272): TMEM98 ZNF550 PEX39 RASGEF1B BIN1 GDF15 MSANTD3 CCL3 ANXA2 FKBP5 KCNJ5 NPY CD84 CAD ZNF684 CEP70 TPM2 PAK4 GPNMB NUSAP1 ALDH3A2 EMB OLIG1 ATP5IF1 TICRR S100A13 HBG1 IGF2 HLA-F BHLHE41 MLEC VCAN TK1 PKMYT1 COL4A2 ZC2HC1C SGCE PLXDC2 LPCAT2 CXCL8 AHNAK NTRK2 NCAM2 ESPL1 ZNF331 IL6R C1QB ACSL1 DSC2 GCH1 BTG2 EHD1 RRP12 GFUS ID4 DNMBP SOX9 NOL4L DRC9 ZWINT CCL13 SLC25A39 DYRK3 ENGASE ARHGDIB TNFRSF10C SCGN TNFSF15 GOLGA4 CCND1 NR4A1 SATB2 CLEC7A DGKD VSIR SCLY PTPRC CRYBB1 C17orf67 RAC3 PTTG1 S100A10 RNASE2 P2RY13 KCTD17 PDGFB HLA-DRA GIMAP4 KLF4 PSAP CAMKMT GNB4 SNAI2 RBAK LGI2 HLA-B DAGLB PPP1R3E ILRUN FCGR1A ZCCHC18 FLNB HJURP LILRA2 PROS1 PLXND1 COL6A2 C1QA STMN4 PCNA TIFA XBP1 EMP2 GAS6 HBA2 GALM NHERF2 UBAC1 IQGAP2 SHPK TLN1 CASP1 LRP6 THBS1 UROD ID1 TAGAP CCN2 HSPA1A RNF126 SAMSN1 NUF2 MCEMP1 TROAP ZNF230 AURKB PLP2 NIBAN2 OGN BUB1B THBD RNF152 INHBA GYPC TMSB4X ANGPTL4 CD53 GRIN2C LIPG ANK1 ANKH PARP15 IL1R2 NPC2 F3 EXOG DBN1 MAD2L1 CH25H MNDA SUCNR1 PARVB SPARCL1 PIM1 LCP1 NEUROD6 RIC1 CD52 HBZ CHRD IL7R KLRG1 HBG2 ESAM TUBA1A SELPLG MAP3K8 RGCC VNN2 RGS10 HLA-DQB1 LILRB5 RBM47 STIM2 SLC38A6 CX3CR1 IGFBP2 IL10 BIRC5 CD63 IFNAR2 CCL2 SOX2 PRKCB RBP1 TNFRSF11A RUFY2 TMEM176A FKBP11 MT-CYB FSTL1 ITGB2 RGL1 CSRP1 RPS3A SMC4 B3GNT2 FOSB TMSB10 CD93 PYGL AKAP12 SIGLEC1 CSF2RA AQP4 ZCCHC12 H2AX FXYD5 NCAN IFNGR1 SAPCD2 APOD FPR1 ADORA3 HBQ1 FPR3 BHLHE40 MBNL1 CCNDBP1 CLEC4A ZNF708 RAB3IL1 G0S2 RIPOR2 KCNMA1 CD44 PHLDA1 IRF5 PTN MYL4 COL11A1 CTSD CCDC142 ORC6 TYROBP CACNG7 PNCK SPARC GADD45B COL5A2 SFRP1 CCDC3 CD74 IL1B ACKR1 SCRG1 SLC39A8 SPA17 MS4A4A LGALS1 C1orf162 TJAP1 HCAR2 TTC32 PENK OLFML3 PLPP3 LGALS9 LPAR6 ZNF609 MMRN2 GLMP TNFRSF14 SPC25 ICA1 CDCA8 UBL3 JUN STMN1 ZNF593 TAF9B GTSE1 FMNL1 BMP2 PPP6R3 LSP1 HEPACAM2 VCL SLC6A1 GEM CDC6 APLP2 RPL27A MCU RPS27 IL4I1 HAVCR2 CCNB1 COL3A1 DMWD ID2 VWA1 FAM107A PLK1 CSF1R PTAFR TIMP1 MAP7D2 PHLPP2 FMO1 JUND ZNF385A CYB5D2 ARHGAP23 MYCN ZRANB3 TFAP2C ICAM2 GFI1B DNASE2 FLVCR2 CSF1 TYMS EGR3 PRC1 DLG4 TMEM164 PA2G4 TRIL PIGX SLC11A1 MT2A LUZP1 CD9 HBA1 SLC35F5 RFESD HEMGN ORC1 KCTD12 CD4 HBB SVIP RETN PGBD5 SNX9 PMAIP1 DBI IER2 TAF9 NOPCHAP1 COL4A1 ITGA10 SKA3 AQP3 S100A1 S100B AIF1 LAMP5 APOC1 CALML4 FCGR2C PAX6 CCL5 FLRT2 TTYH1 DSE TTF2 PLD4 IFI6 POLR3A A2M GIMAP8 MIDEAS PUS10 CDKN3 PDPN DLL3 FCN1 FAM229B ATP1B1 CHIT1 FXYD6 S100A6 CRYZ NUCB2 NFKBIA HLA-DPA1 UBALD2 ZNF862 SMIM1 FABP5 EEIG2 CPAMD8 SYNDIG1 FCER1G TMEM268 S100A12 C17orf100 MAF HLA-DRB1 ETS2 FN1 C3AR1 TIMP3 SLC25A37 XAF1 NGFR FAM111A CPE LYZ CXCL12 CNN3 STEAP3 METRN KIF3A NR1D1 CEACAM1 MT-CO3 NID1 CD200R1 TSPAN12 ARPC1B STC2 HAAO STC1 ABLIM1 DAB2 IFI27 CPXM1 ADAM28 FFAR2 RACGAP1 NDRG1 TTK MAFF CDC45 NPL NCAPD2 DOP1B FABP7 CBX4 SPATA33 HMOX1 GFAP CFAP126 FOLR2 NRP1 SYNGR2 OAT ACTB ERC1 DHFR XK CD7 RRM1 SST SRGN TNS1 EAF2 HMGB1 MCM3 MFAP2 CDCA3 ATP1A2 MT3 RGS3 EPB42 RPL32 EGR2 GPRC5B ANGPT2 PMP2 CD247 ATF3 BAG3 RAMP1 PCLAF SLC2A5 ALAS2 SLC2A14 KLF1 TPP1 RGS16 PLEKHM1 TUBA1B SMIM5 ZFP36L2 PPP1R3B APOLD1 TRPM2 HPSE CA1 CKS1B BATF3 LHFPL6 HBM GPR183 NEFM ATOH8 SELENOP PIMREG TPPP3 ARID3A SNX10 PPP1R42 FYN FANCE SLC17A6 SNCA TPM1 CD109 CDK6 ART4 C1QC FAM178B XKR6 CD37 SOCS6 PCLO DOCK8 SGPP1 FHL1 MROH8 ARMC5 SLFN13 HCAR3 IGFBP7 RPL10 GNAI2 ADM CDC20 CASP9 DKK2 CD14 RPS14 CNRIP1 SNRPD1 HMGCS1 WWP1 MT-CO1 HEBP1 MELK CEMIP2 CD99 DHRS3 SSH2 RPL37A LAPTM5 CYB5A VAMP8 SLC37A2 TXNRD1 PTGDS JUNB CD177 ANKRD36 HBEGF MGAT1 NIPSNAP3A FCGBP RRM2 LY96 TTC12 LRRC23 SNX18 TXN CCL4L2 BLM ETV1 STMN2 SLC1A3 GLT8D2 EBI3 INF2 PBK CD28 RPLP1 FBXL19 ASGR2 RBM28 HRH1 IGSF3 ZNF468 SELENBP1 LZTS3 KLHL13 ATP1B2 MT-ND4 ANP32B CD69 CTSS RPS19 TMCC2 LRTOMT RAD51 MGAT5 KIF20A CCR1 CKS2 ARID5B LRR1 PPM1F FCER1A DLX1 FHL3 MID1IP1 CHI3L1 BMAL1 MBP SLC25A40 TNF PXDN RREB1 SERPINB1 MCM7 ICAM3 NEK2 RASD1 CD55 H1-2 NEK9 ARL6IP1 SOCS3 RGMA PLTP ZFP36 OTUD1 CCL8 TRAIP MSRB2 MT1X HMGA1 NUPR1 UBE2C DLGAP5 SLC19A2 ETAA1 FYB1 SDC2 LILRA4 STAB1 TPX2 B3GAT2 FCAR SIRT2 ALOX5 LY86 HEG1 NDC80 LGR4 PSAT1 PLAU IRGQ GCLC CA2 TMEM144 VAV1 SDS NRROS H2AZ1 NPM1 LITAF SERPING1 B4GALT1 BCL3 TIPE2 AXL HCST SLCO2B1 MPO DNAJB1 TIMP2 KIF2C IFT22 CCN1 FOS SLC26A2 INSIG1 CSTA CTSL CLDN5 LPXN NFKB2 PDSS1 SLC25A44 ATP11B TMEM14B CBR3 TNFSF18 COX6A2 RTKN2 CSRP2 URB1 ISG15 SLC35G2 GMNN RPS29 PLIN2 NCAPG NMU VEGFA IL27RA SAT1 LIPA METTL15 SQSTM1 CLDND2 S100A8 NELL2 ALOX5AP SLC6A8 AP3D1 AIF1L B2M AMPD3 TMT1B FHOD1 DNAJC9 DIPK1C RAB13 SGK1 TMEM176B HYLS1 USP36 ERBB4 PPIL1 FOSL2 NCF2 EPAS1 IL15RA NKG7 TNFRSF12A TSPO2 DCLK1 PLAC8 WDFY2 FKBP10 TMIGD3 SRI PHLPP1 SMOX REPS1 CCNA1 CDO1 FKBP9 SPTB ZNF74 COL6A1 FNDC10 ABCA1 NRSN2 IL11RA CDKN1C UBC NFKBID ADGRE5 DHRS9 H2BC9 IGSF8 UCHL1 CAPS FCGR3B IFITM1 NFKBIZ SLC6A9 PRSS57 MZF1 GPM6B LRRC4B IFI30 SMOC1 CCL20 KCND2 BCL2A1 NUBPL P4HA2 NEDD9 GJA1 VAMP5 FAM20A MAN1A1 FUT4 CKAP2 EGFR PEA15 CD81 VPREB3 GINS4 ADD3 C6orf120 VLDLR SLC2A1 PKP4 H4C3 MMP9 CENPU C3 OSM SUSD6 EPCAM GAP43 HVCN1 JDP2 RNF144B MARCO CRMP1 IL1RN PYCR1 CLEC4G F13A1 HMGB2 CRABP1 RAI14 CXCL2 COL1A1 STXBP5 GYPB PTGER4 ZBTB34 LEMD2 HK2 LILRB3 CNP TNFRSF1B RPL21 DNAH6 CALD1 IGFBP4 HAUS1 SELL NUDT12 HNRNPA1L3 TYMP SOX3 SCD5 S100A9 AHSP MRC1 PPT1 ACAP1 VSIG4 RRAGC KIRREL2 HMGN5 KIF23 TSPAN4 FGL2 PROCR CD5L DIMT1 GPR34 RPS18 CD36 SLC4A1 GYG1 FAT3 GNG11 UBE2T CRYAB SUSD1 GCA RCAN1 NFIL3 MS4A7 SAMHD1 ASAH1 DRC12 PRDX2 VWA5A RNASET2 CAPG BOLA3 LGALS3 H2BC21 H2AC4 HIGD1A CYTH4 BLVRB OSR2 ABI3 RHBDF2 CCL4 KIF22 MYC HLA-DPB1 MAP2K3 CR1L HLA-DMB ERC2 ANXA1 AGMAT GPR42 SERPINA1 ZNF678 SRM PCOLCE HLA-E MCAM BTG3 CHST15 ARV1 ZFP36L1 BORA TPT1 CTSB CXCR2 EGR1 CREG1 IFITM3 PAOX WARS1 PHOSPHO1 MXD1 DUSP2 SOX4 ACTA2 FUCA1 CYTIP APOE RHOC CHPF GRK3 PTPRZ1 FGL1 CDH23 CLU CXCR4 CEBPD MFN1 CITED2 SLC1A2 ALAD EGFL7 NFE2 FGFR1 BLTP3A TAGLN2 FCGR3A FAM107B BCDIN3D PDLIM1 TGFBR2 ALDH1A1 WDR31 RNASE1 NRG1 PCDH10 TSC22D4 NPAS4 ITM2C ZNF567 UCK2 SPTA1 SLC29A1 ZFAND2A IGF1 FECH MCM9 MGST3 TMEM64 E2F5 KIFC1 BPGM AZU1 IL40 TMEM100 DMTN HAMP TADA2B XRCC2 GATM ANKRD37 FCGRT UBB FAM111B TUBB6 H2AC8 MT-ATP6 NOTCH4 AGPAT3 CDC25B CD163 KPNA2 NOC3L P2RY12 CEBPB RHOB CSF2RB RPS3 HBD DCN ZNF518A COL1A2 HBE1 KMT5A PM20D2 CCNB2 MAFB CORO2A ABCD2 PTPRG KLF2 LPL FTH1 CDKN2D H2AC6 KIAA0586 STK17B CLEC2D RNF224 PRAM1 OLR1 RND1 PRDM1 GYPA CDK1 SFRP2 CENPM IFITM2 CYBB CD83 FBXO7 LXN HPGDS DPP9 LST1 DNAJC12 SEZ6L LIMS1 IQGAP1 MINPP1 EVI2B CARD16 FAM8A1 PRTN3 FBLN1 TSKU CPNE2 SRGAP3 MS4A6A TNFAIP3 DDIT4 ADAM9 DNAJC13 AURKA SLITRK4 WASL COL15A1 IER5L BEND4 SCARF1 RBMS1 IKZF4 CEP55 EXO1 ERMAP SOD2 CLEC2B DUSP1 BCAN RHOBTB2 ARC CAT PDLIM4 PI4K2A VAC14 ATF5 VIM CRTAP ZNF764 TOP2A HSPA6 LPAR5 MMP2 MAP2K1 GPX3 PRSS12 OGFRL1 FTL CYB5R5 HRAS IL6ST MZT1 CYBRD1 CKB RRS1 ALDOC RGS2 KRIT1 RNASE6 SACK1D RPL34 ANP32E TPST2 EMP3 BUB1 ATP6AP2 GRN SLC14A1 IER3 HMBS DOK5 DUT HTRA1 CTSC PSTPIP1 SLC40A1 LY6H BNC2 LAMB1 NDC1 BCAT1 TFRC CST3 TUBA1C SPP1 ID3 MPP1 RPS6 S100A11 TRIB1 CD86 NR4A2 KCNH2 PIM2 KLF6 MKI67 TREM2 SPNS3 RHCE MSR1 FSCN1 SLC13A3 OSR1 NSMCE1 MDK PLEKHA2 ZMAT3 TMTC2 UROS ODAD3 GZMB NNAT RASSF4 ENTPD1 JAM2 SYK NALF1 SERPINF1 SLC31A2 JAKMIP1 SNUPN DEPP1 LRRC3B RPL31 DEFA3 RHAG TENT5C RAB42 HMMR CALHM6 PDE8A ITM2A ITM2B CTSZ GYPE CD209 PFN1 HMGN2 SULT1C4 GATA1 STN1 RHOU CEP83 ACP5 PPM1N NAMPT C2CD2 LYVE1 CYSTM1 MELTF GGTA1 TRIM10 HSPB1 YOD1 ACHE EOMES FAM171A1 MPEG1 S100A4 C1orf54 PON2 CTLA4 CLSPN LILRA5 TMEM273 HES6 PLEK PRKAB2 CXCL1 LMO4 LSAMP CDCA4 CIMAP3 SECTM1 TNC CCL3L3 NR4A3 EIF1AY APRT PPP1R17 BRI3 RGS1 CD68 CDKN1A PLA2G7 TUBB4B SYNGR1 ST3GAL5 PLBD1 CD163L1 CCND3 CEBPA VXN BACH2 HLX CENPN ICAM4 KCNAB2 SPAG5 GINS2 HES1 AVPI1 PMP22 RASSF3 SATB1 C1S PAWR CLTC RFC3 SLC38A4 PTGS2 ARL4A RAN EGLN3 MRPL12 PDK4 S100A16 IRAG1 VWCE RIMKLA HSPA5 SPMIP6 CPVL QSOX2 HCK TGFBI CDH5 LGMN ADCY7 CD48 STK32B RPA3 TLR6 SERAC1 TSPAN10 LTB UHRF1 FAAP24 CARD8 PFKFB3
